Source: Rummagene, which extracts columns of genes from supplementary tables. Genes are given as human symbols even where the study used another organism, and not in the table's order.

Genes (9): APP GBA1 GRN HTT LRRK2 MAPT PSEN1 PSEN2 SORT1
Column: v1.xml-Table_1-Target_Gene

Paper: PMC6028053
